Paper: PMC11541204 (part 2 of 3)
Gene lists read by software from the paper's tables and supplementary files (Rummagene). Names were converted to human gene symbols, whatever the organism studied; row order is not kept.

Column: 41592_2024_2412_MOESM11_ESM.xlsx-b_RG_proximal_vs_distal-Unnamed_0; 41592_2024_2412_MOESM11_ESM.xlsx-b_RG_proximal_vs_distal-genes
Genes (666): ALK, PDE7B, ARAP3, SLC4A10, ZBTB46, LASP1NB, RUBCNL, SPSB4, IFI44L, PREX1, PROX1, SHROOM4, C20orf96, TGFBR2, ABCA10, PLCB2, NR2E1, SYT4, SLC8A1, ADGRA1, CACNA2D1, PPM1H, FRRS1L, SPRY2, MAPK12, TTC6, VAV3, H3C10, SYT17, NAP1L2, CHRDL1, HEY1, TFF3, TMEM138, OCLN, MAP7, GRIA2, NDE1, NLRP2, PPP1R1C, NDST3, ADAMTS3, TFAP2C, ADAMTS19, LGR5, CDC42EP3, RAB34, NDST4, AKAP6, DDX60L, TNFRSF19, SPRY4, AJUBA, TNC, ABCA1, NR5A2, NXPH1, SCRG1, LPL, LDHA, RGS9, THY1, CCDC160, BAALC, PAX6, CNPY1, CPQ, WRAP73, THSD7B, LGR4, CMTM7, LOC102724023, INPP4B, ADCY2, TIGD4, LGALSL, LEF1, IGDCC3, ARHGAP6, USP44, SSUH2, TFPI, PRMT6, NHSL2, PXDC1, APLF, CDCA7, ASPHD2, CAMK2N1, SOX13, CCDC175, NKX6-2, ELK3, ENDOD1, SLC4A4, NOL4, PLP1, PODXL, ADAMTS12, ABTB2, CCNB1, NDNF, NEUROG2, UPP1, SPOCK1, FRMD5, CCDC80, KHDRBS3, ALCAM, MAPK11, CDH6, CATSPERT, EMX2, ARX, EBF1, KCTD8, KCNS3, TMEFF2, ADCYAP1R1, STOX1, RIPOR2, PRR14, ADGRL2, PCDH8, RHEX, NEFL, MAPK4, DCHS2, IL17RD, NID1, LRRN3, EGFR, B3GALT6, CPNE4, MBP, GRM3, B3GALT2, DMWD, ETS1, DRC11, PTX3, JAKMIP1, SFRP4, GREB1L, FBXO32, MGAT4A, KIF21B, HEATR5A, PCDH1, TMEM43, PHETA1, DERA, NFIX, NPAS2, RASGRP1, FAM78B, TPTE2, MTTP, RABL2B, PRDM1, MPPED1, CORO7, ITGA2, DNAI7, COBL, SEC14L1, METTL24, CYB5R2, OTX1, RASSF2, CNTN6, KANK2, DSEL, GNAL, PDPN, HIF3A, JAG1, NEK8, GATD3, LAMA1, CRACR2B, PDZRN3, EN2, WNK2, OCA2, EN1, CTNNA3, RGS16, SIDT1, CD70, HTR2C, TRNP1, RBMS1, MT3, DMRTA1, ASIC2, ITGB1, POMC, FREM1, CCN1, DYNC2I2, CACNG8, PRSS48, FAM241B, LHFPL1, EML6, COL9A1, ZNF641, ACVR1C, TGS1, IL1RAPL2, CPNE5, SPRED1, MASP1, ASB18, AMPD3, SMOC1, PCDH19, NPHS1, FGF13, FEZF2, ATP2C2, B3GAT2, AMBN, SCG2, TOR1A, RBP1, CACNA1E, USP51, DERL3, GAL3ST4, STARD13, ST6GALNAC5, SAMD5, GALNTL6, TSC22D3, ZNF7, EPB41L4A, ZNF513, SEMA5A, HS3ST5, WFDC2, SPRY1, SAMD4A, TMED1, MEF2C, GFRA1, GJA4, KCNK5, CHST9, EPHX2, SLC45A2, HOPX, LGI4, CYP26B1, WNT7B, DNAH12, LMCD1, PKNOX2, HS3ST3A1, YIF1B, TYW3, COL18A1, CFAP119, DNM3, XYLT1, PLS3, DMRTA2, WDR44, FGF10, TMEM88, GPR108, SCN1A, PCDH17, CSPG5, WNT5A, ME3, FGFR3, INSYN2B, HAS2, SYDE2, CCDC142, ZNF385D, TMEM68, SH3RF3, C2orf80, TMEM44, DUSP4, RANBP3L, FZD1, TSPAN13, GREB1, LCAT, HLA-DRB1, WNT8B, AFF2, BRINP3, TEX15, LRRTM3, TRIM36, ACACB, PRDM16, EVA1B, ZDHHC13, SEMA6D, CDH12, CHAT, PPP1R14A, SORL1, SULF2, EMB, PAX5, FGF1, EML1, TACR3, HS6ST3, SLCO5A1, IGFBP3, TESMIN, PALM2AKAP2, RNF222, RBPMS2, TSPO, UBQLN4, DSCAM, IL1RAPL1, DKK1, TRAF4, TNIK, TRIM71, NCKAP5, DEDD, BBOX1, LTBP2, CERCAM, PARP9, BCHE, ACBD4, PPP1R16B, THRB, DOCK2, SHANK2, ITGB5, FAM184A, SPON1, SLFN12, ALKAL2, TMEM169, CENPO, REEP1, TOX2, HCN1, ESR2, PIPOX, ZFHX3, SP9, MMD, GRIA4, HLA-B, PLCE1, RYR3, RSPO3, SHTN1, NRP2, NFIB, USH2A, SYNDIG1, ITGA4, MYO1F, EYA4, COL2A1, IRX3, CYRIA, B3GLCT, LITAF, ICA1, RIPOR3, PEX5L, SEZ6, TIFA, SYNPR, AKNAD1, PRMT8, SERPINE2, SLITRK2, MANEA, CNKSR3, MAPRE3, PHLDB2, TRIL, SERPINB9, KANK3, FLYWCH1, SUOX, NTN1, SLITRK6, IFRD2, NRXN3, BOLA1, AHR, ETV1, ZNF484, NPTXR, THSD4, DRAXIN, RASD1, TMEM132B, PIP5K1B, NNAT, ZBTB16, EPS8L1, SPARCL1, FIGNL2, CALCRL, PRTG, EPHA5, ETFBKMT, OLIG1, PSD4, EPDR1, EPHA7, KCNQ3, CNR1, MARCHF1, FAM81A, HECW1, LETM2, PAX8, NELL1, PAX3, CREB3, FASTK, TENM1, IRX1, SOCS2, TMEM59L, RBMS3, BTNL9, ZFHX4, ECRG4, PDP1, MDGA2, DUSP6, PRSS23, ST6GAL2, CPT1A, CSMD1, NRP1, TENM2, CDH9, NCS1, NEFM, NRG1, ANKRD13A, RIMS2, IGFBP5, COL8A1, KCNK2, DPF3, CDON, C12orf56, SMAD6, TLL1, C11orf98, POU3F2, ZNF630, CFAP276, JPH1, LPAR6, SCN9A, SLC51A, LIMA1, DNMT3B, CD109, TUBD1, PDK4, RNF220, SULF1, ACSBG1, HYOU1, SEMA5B, GDF15, ABLIM1, PLCL1, SLC8A3, VCAM1, COL1A1, BIRC7, SBF1, STRA6, FST, RGMB, TRIM22, SLC7A6, FOXO1, ZFPM2, GALNT10, MTCL1, ARSA, FUT9, HMGA2, ADGRL4, PAX7, DCT, CAPN15, VGLL3, GINS1, CADPS, PLA2G2C, SFMBT1, MYOF, MGARP, ANKS1B, PPFIBP2, GABRA3, IFITM2, TFAP2B, HS3ST3B1, LGI2, SMIM12, LYPD1, COBLL1, AGTR1, IRX5, NPHP3, IRAK2, ADRA2A, BHLHE41, FAP, MAML2, ACSS1, COTL1, RARA, XYLB, ETV4, ENPP2, OVCH1, TMEM163, TAFA4, CCNDBP1, EPB41L4B, BCL11A, SEMA3B, ZBTB34, NAGA, ZNF350, TMEM151B, PTPRT, STK40, TACC1, KHDRBS2, GNG11, CDH7, PPP2R2B, EMX1, TPD52L1, PLIN5, CHL1, LAMA4, CRYM, OLIG3, WIPF3, MGAT5B, EFCC1, SYNE2, SP110, FBN1, MICAL1, WFIKKN1, VPS11, OLFML3, COL3A1, SYNJ2, TIMP4, LRIG1, PLPPR1, TMT1A, ARHGAP29, PERP, CHST15, PCDH15, SPRN, XKR4, CA2, FGF8, EPHB6, IRX2, PLCB1, ABCA5, MUC12, AMER2, POP1, INHBB, STK17A, CHCHD4, ENTPD6, S100A11, ATP10B, RBPMS, SORCS2, ATCAY, DMRT3, TENT5A, SRRM3, LRRC4C, IFI44, ATP2B2, HEY2, FBXL15, PLXND1, DGKZ, PLP2, FLI1, PDCL2, HDAC9, SCART1, RAB11FIP1, CENPU, CCDC22, NMU, APELA, RAB31, OSBPL3, TAFA1, DLGAP2, CHCHD2, POP7, FOXG1, MMP15, LRRC3B, GABRG1, FAM222A, OLFM3, UNKL, DPYD, NR2F6, PDIA5, C1QTNF4, LHX2, SHISA2, EFEMP1, MCM8, RGL2, NFIA, ARHGAP20, TES, TMTC1, S100A13, PRR36, LAMP5, WDR83, NRXN2, COL9A3, ZIC3, SLC18A3, PGM5, DACH2, SLC25A31, TMEM132C, SLC22A15, GBX2, ANO8, ARNT2, CDH23, MGAT4C, TLE2

Column: 41592_2024_2412_MOESM11_ESM.xlsx-b_RG_medial_vs_distal-Unnamed_0; 41592_2024_2412_MOESM11_ESM.xlsx-b_RG_medial_vs_distal-genes
Genes (61): HLA-DRB1, GPR158, APCDD1, RHOJ, PARP9, SAMD11, IFI6, NAA10, TMEM132D, EYA4, SMAD6, ERBB4, EPHB1, DNAH12, GRIA4, EBF1, RAB3C, ERV3-1, COL5A2, NNAT, TRH, LRFN4, ITGA2, TAGLN3, NELL1, SEMA3C, MANEA, INPP4A, NTNG1, SCN3A, DACH2, STOX1, SLCO6A1, ZNF236, RORB, EMX1, LRRTM3, NTRK2, ZNF251, SEMA6D, SLC7A11, ILK, CHST9, LRRC7, SLC4A10, ENPP2, SASH1, PPP3CC, LRP1B, GRID2, LDHA, XRCC1, CSMD3, POU3F4, DMGDH, LPCAT1, GSN, CDH12, BCL2, KBTBD2, RSPO2

Column: 41592_2024_2412_MOESM11_ESM.xlsx-c_ExN_proximal_vs_distal-Unnamed_0; 41592_2024_2412_MOESM11_ESM.xlsx-c_ExN_proximal_vs_distal-genes
Genes (373): MGST1, PBXIP1, MSTO1, SEL1L3, ONECUT1, TFAP2C, WFIKKN1, IRX3, RGS10, ACTA2, PROX1, LBX1, NFIA, PYGM, HHIPL1, NFIB, BCL11A, NTSR2, EMX1, LHX1, VEPH1, SYDE2, NEFM, GAD1, MYO16, FANCG, GAD2, OSBPL3, SYT10, PAK6, PLEKHG3, KIRREL3, AGPAT2, SPON1, MAL, KCNJ12, CRYBA1, SKOR2, CBLN1, GREB1L, WWC1, HSPA1A, RHBDL3, ZNF385B, NETO1, SOX2, RBM20, MASP1, INSYN2B, TSPAN12, PHF11, ZFPM2, CCDC150, KLHL1, LHX4, FAM47E, SORL1, CARMIL1, THSD4, STAT6, IRX2, HYAL1, TMEM191C, SYNPR, GREB1, SALL1, DOCK2, PRKCD, FSTL5, CDH6, VSX2, CDH22, PRPH2, ISL1, CGREF1, DOCK6, RGS20, EOMES, FOSB, SNAI1, IRX5, GLRA2, NKX6-2, GMPPA, C8orf34, LAMA2, FGD3, GRM5, OCA2, GABRA2, MORN3, CYP27C1, DPH1, GPR12, APOC1, CYP26B1, BARHL2, PAX2, DPYD, ROBO4, PMFBP1, EN1, CNTN6, JPH1, COL14A1, HTATIP2, FAM229A, SP8, CMTM7, GAREM2, MYBL1, DSCAML1, RASSF8, LGI2, EPHA8, NTN1, SHOX, ASIC4, TAL1, FGF18, NKX1-2, ITPRIPL2, CNPY1, HEY2, PCDHA5, SOX14, SPRY2, PTPRD, NRXN3, SLC29A3, NPTX1, LRRC7, RASGRF1, CALCR, ADAM12, RELN, MAB21L3, EN2, GRM8, MATN1, SPHKAP, CRABP2, BRINP2, LHX2, CD70, LITAF, KCNQ5, KCNJ5, SOX1, FHAD1, MT1G, PRLR, ERICH2, PAX5, NEUROD2, PCDH17, SLC9C1, GATA3, NEUROD6, LMX1B, LGR4, KMO, PRICKLE2, ADGRG2, KCNC2, LGR5, ADM, LYPD6B, IGSF21, SELPLG, CDH4, SOCS2, ENPP2, TMEM176B, HMMR, DSP, DMRTA2, NPPA, IRF7, KLHL13, PALMD, LPAR6, HES2, CA9, PMEL, DLL4, POMC, NHSL2, NSMF, IL15, CALB2, SST, MYD88, SPAG5, CRB2, RNF207, GALP, IPCEF1, HOMER3, C1QL3, CEP170B, CLVS1, ADAM11, TRIM71, ARPP21, FOXG1, SLC35F4, RNF220, PDE8B, BCL11B, P2RX3, LAMP5, RBKS, MTUS2, BAG2, POU4F2, PAMR1, SERPINB1, SCML4, LAMA1, GLRA3, PITX2, GABRB1, FGD5, GABRA4, TAL2, ALPK1, C1QL1, PAX7, ADGRA2, PAPPA, HOXA3, RARRES2, CDH8, ADARB2, SOX21, MICAL2, VXN, GRM2, GPR139, GAS7, CALB1, SPON2, S100A13, ADAMTS12, FIGNL2, NKX6-1, CLDN16, ESPN, PAX8, SLC35D2, NEFL, PHOX2B, CXCR4, GPX8, LRTM1, SLC29A1, SERPINB9, SOX13, ABCD1, CEACAM19, MALRD1, AKAP14, LDB3, CACNA2D3, MLIP, WIF1, ITPR2, ONECUT3, NES, SPSB4, SORCS1, TGFB2, TRIM56, OTP, SCN1B, FEZF1, WNT7B, SHOX2, PALD1, RASD1, SHISA7, SCN4B, BRINP3, RPH3A, GBE1, SNCG, NEUROG2, CSNK2A2IP, PLPPR4, NTS, GJD2, SLC4A10, PAPPA2, DPP7, STAC3, VSX1, DIRAS3, RPRM, GALNT9, MUC12, SPP1, RSPO3, HRC, ZNF410, SKA1, CASQ2, SLC16A6, NR2E3, APELA, CYP27A1, TSPO, UNC5C, CDH9, MT1X, GABRB2, ACSS3, TPD52, CCND1, GYPC, USH2A, NDNF, TENT5A, ANKRD24, RASAL1, GNG11, TBR1, TMEM176A, DMRTA1, SEMA3F, KCNQ3, AKAP5, GFRA1, SALL4, RPRML, CTC1, OPRK1, TDRD7, SLA, ARX, PTPN7, PRTG, TCP10L, ERN2, SAMD3, EMX2, SLC17A7, SLC5A7, ITGB5, H4C15, FAM149A, TAC3, SLC32A1, GATA2, ROBO3, WDR64, COL23A1, ADAMTS19, IRX1, SP9, NMU, FEZF2, COL24A1, SLC6A1, EGFR, ADAM28, H2AC17, SPRY4, PTX3, BHLHE40, TSHZ1, ARHGEF28, ONECUT2

Column: 41592_2024_2412_MOESM11_ESM.xlsx-c_ExN_medial_vs_distal-Unnamed_0; 41592_2024_2412_MOESM11_ESM.xlsx-c_ExN_medial_vs_distal-genes
Genes (60): GLMP, SST, LAMP5, PDPN, PRKG1, HOXA3, IL1RAPL2, BMP5, FAM217A, RGS4, SPAG17, PAX5, IRX3, SLA, LYPD6B, CALB2, ADAMTS19, ICA1, CDC20B, PHLDA3, OLIG3, TFAP2B, ZNF804B, NEUROD6, SLC7A11, FMN1, FAM229A, COL14A1, SHOX2, NFIA, SIM1, IRX2, LRP2, NEUROD2, C1QL4, GPR39, OTP, ARC, POU3F4, CDH9, CHST9, RELA, CACNG3, HMGA2, SLC29A1, PRDM6, SKAP2, CALB1, RGS10, TAC1, TP73, IFI6, AXIN2, TRH, KCNAB1, NFIB, BOC, SIX1, SNCG, DLC1

Column: 41592_2024_2412_MOESM14_ESM.xlsx-Figure_1e-Unnamed_0
Genes (6): SOX2, ETV1, SPRY4, ETV4, SPRY2, DUSP6

Column: 41592_2024_2412_MOESM16_ESM.xlsx-Figure_3c-gene_id
Genes (55): TGFBI, SST, AQP1, COL5A2, ETV4, LMO3, ZFPM2, COL3A1, DLX6, DPPA4, FGFR3, PRDM8, PEG10, GRIK3, PDYN, NFIB, TRIM67, NPR3, NEUROG2, MGP, SLC17A8, COL1A1, ARHGAP36, NEUROD6, PDE1A, CAPN6, LUM, DCN, FAT4, COL6A3, TBR1, PLXNA4, TRIL, SPRY4, POSTN, ISL1, DUSP6, THBS4, FGF8, NRN1, ST6GALNAC5, UTS2B, PRG4, EMILIN1, SLC13A4, COL1A2, ZNF503, NEUROD2, A2M, LGALS1, SPRY1, TTR, EBF1, NPTX1, SLC17A7

Column: 41592_2024_2412_MOESM16_ESM.xlsx-Figure_3d-gene_id
Genes (1144): KCNE4, HOXB7, ITGA11, IRX2, MECOM, CMKLR1, CXCL11, RBPMS, TBX2, GRIN2B, HOXC4, EFNA4, RGS1, GATA3, ENG, RUNX1, SERTM2, ADGRF5, MARVELD3, SMOC1, KERA, CAPN6, PTGER4, ELOVL3, HBD, PRKCB, QRFPR, TRIM29, HS3ST4, FBLN2, MYBPC2, KANK2, GHRH, CORIN, IL1A, KCNS2, NPY2R, CCDC178, KCNMB1, MTTP, BNC2, STEAP3, THEMIS, NFIX, MLN, KNCN, SERPINE1, ATP4B, KCNA2, SALL4, SMAD6, MGP, PRLHR, HOXA1, FGF19, COL9A3, RGS4, RHOJ, IL7R, KANK4, TMBIM1, ZNF572, PAX5, SOWAHA, RAB44, LGR6, CAV1, LUM, PLXNA4, BCAT1, ZMYND15, TNFAIP2, ESPNL, EMCN, INHBE, HOATZ, SLC5A7, OTOG, RGL3, COL6A2, XAF1, INSM2, SCARA5, CROCC2, COL1A2, SIX6, NEUROD4, DNAJA4, TLR2, IL4R, CDHR4, GBP3, FCGR2A, DCT, CLIC6, APLNR, GATA6, TFPI, THBS2, RFLNB, TBX3, ANOS1, IL13RA1, ANXA3, SOX21, ABCC3, MAB21L4, HLA-DMB, CCDC85A, PTGS2, CLEC1A, ZMAT4, SUCNR1, ANKRD1, UBA7, HAS2, STAT6, ADCY4, ETV3L, ANGPTL1, ADM, EGFR, PRPH, MICAL2, PLEKHA4, MSANTD1, TMEM72, CPED1, PLSCR1, IGF2, MMD2, AQP5, HOPX, EN2, ANO9, SPRY4, ISLR, LHX8, HOXA11, IRX4, PGF, GJA5, RNF135, HOXD9, ART5, CYS1, TINAGL1, KRT18, UTS2B, GLRA3, PCDHGA12, NID2, CHRNA1, TG, COL12A1, KDR, NFE2, PRTG, PPFIBP2, MPZL2, AMBN, INHBA, PRSS8, ARHGAP31, SHISA3, RAC2, VIP, BIRC7, DOK7, GPR26, GPR174, FGL2, FOXA1, PABPC4L, IGSF10, S100A11, FLVCR2, IRX5, TNFAIP6, FOXC2, PUS7L, SLC30A3, EVC2, CYP26A1, ADAMTSL3, TNFSF12, PTX3, CCN4, LOXL2, HOXA3, GAB3, S100A13, SMIM1, SLC6A7, BEST3, VWDE, EGR2, SLCO1C1, ANGPTL6, RARRES2, GSTM1, ADAM33, PTGR1, KCNK12, OLIG3, CXCL8, CSPG4, PCDH15, NEUROD1, CD300A, ELK3, CLIC5, KCNAB1, CBLN2, MCTP2, SIX1, PCOLCE, CD248, CYP26C1, SLC6A5, AGMO, PADI1, TGFBR2, CLEC19A, MOB3C, SPX, ADRA1A, DBX1, GPR4, PLCG2, TWIST2, GNRH2, SLC6A20, MEOX1, LMO3, PDIA5, SPON1, ABCA9, CRIPTO, IKZF1, SPRY1, ENTREP1, CP, ARHGAP24, SLC15A3, GABBR2, LSR, ALDH1A2, HOXD3, ALPK2, OGN, HHEX, SLC26A8, HOXB13, PAX8, BARX2, ITGA1, TCF15, HMCN1, LHX6, FN1, RGS10, FST, KCNJ15, BGN, CACNG2, PTPRB, DKK1, SLC1A7, COL8A2, PRDM1, ZNF804B, NKX3-2, LEFTY2, CCDC141, BMP5, OR51E1, ADRA1B, HOXB3, ITGB5, ELF3, ACTA1, MMP2, POSTN, CYP26B1, ATOH8, EPHB4, GFRA1, PRRG4, SP100, NPR1, EVA1C, RASEF, HRH1, PTGS1, LRAT, FCRLA, DLX3, NMI, CYP2J2, FMO1, HRC, ANKRD55, ADAMTS14, ANKRD33, FBN2, PRDM13, CCL2, PRDM14, HOXC6, PAPPA2, ERG, APOBEC3G, EVPL, SFN, MFAP4, PEG3, RASL12, CYP4X1, SLC18A2, ACSBG1, PAX9, TGFB1, CYSLTR1, CXCL3, AGTR1, ERICH3, TMEM255A, LTBP2, CYBA, CDC42EP5, KAZALD1, DDIT4L, LHX5, F2RL2, FLT4, RAB25, SH3BGR, DMKN, PROCR, MRGPRF, HOXC13, MSH4, RCSD1, HBB, EMP1, AGT, HOXB6, CAVIN3, PHOX2A, DACH2, LTBR, OAS1, WNT5A, PLEKHF1, COL23A1, ISL1, RAMACL, H1-4, IGFBP7, DUOX2, PPP1R3B, CTXND1, ZNF667, SYT10, ADGRL4, PYY, GJB2, CMTM7, MYOF, FOXD1, NT5E, CTLA4, CYP24A1, SLC25A45, FAP, SELENBP1, ENPP6, POU5F1, TMEM200B, TYW3, MSRB3, C3orf80, CHST4, GPR22, GOLGA8H, DLC1, C2CD4B, ITPRIPL1, DUSP6, ANGPT1, EMILIN1, SH3RF2, UPK1A, CCDC152, PIK3C2G, MFAP2, STEAP1, SLC35F4, FOXB1, GABRR1, SPTBN5, TICAM1, TEC, PLBD1, LDB3, RUNX2, ZXDA, SERPING1, DMP1, ATP8B1, PLA2G7, KCNK5, CALCRL, CORT, SRL, COL5A1, LGI3, TMEM100, RIN3, PRR16, FRMD6, SPRY2, PRDM6, MMP1, EPHA10, CA3, CHI3L1, CLDN16, MAP7D2, ADAMTS17, SULT1E1, GCGR, TNFRSF8, ALDH1A3, CRABP1, DPEP1, CAPN12, CABLES1, SYT16, RYR2, RET, PRSS33, BMP4, NRGN, FGF10, TNMD, CDH15, EDN3, ITGA8, VAMP8, TMEM176A, TMEM26, GRB7, C3orf52, MMP14, KIAA0040, ZCCHC24, RIPOR3, CILP, SHOX2, GJA4, ACTA2, TEK, ANGPTL4, EBF2, TFAP2A, GLP1R, SHOX, C4B, SAMD11, APOL4, GBP4, RAMP1, FOXH1, SELL, EBF3, ACVRL1, GASK1A, MARVELD1, SCUBE2, IRX1, DAAM2, HAPLN1, PCDH18, ERICH5, HOXD4, MTUS2, SIX3, DSP, BBOX1, MMP9, CA9, MXRA8, TDRD9, SSH3, PLAUR, ALX3, PRELP, EYA1, GRM5, SKAP1, RBPMS2, POU2F3, CTSO, MCOLN3, RASSF3, NRAP, MMP25, VENTX, OTP, SIM1, LAMC3, FXYD5, ACTN3, EVA1A, SST, CPA4, CEACAM1, NAT1, PWWP3B, CAVIN1, OLIG1, CNMD, HOXD8, A4GALT, GPR160, SOX18, SYK, VSNL1, PCDHA11, STK32A, ENPP2, INAVA, SMPDL3B, SIAH3, ADH1C, LHFPL5, UGT2B7, LGALS1, HFE, PNOC, GALNT4, GGT5, TGFBR3, ALX4, ICOSLG, CPA6, MME, RHOD, FRZB, ONECUT3, ALOX5, ONECUT1, PTPN6, EPHA1, TBX15, CD109, PLD5, TIE1, PODN, EN1, HTR2B, SLCO1B1, TNFSF18, TRIM58, MGST2, RAB37, SLFN12, GAS2, PHLDB2, IRF6, GABRA1, VSX2, GDA, OPRK1, GALR2, SCNN1A, ECHDC3, KRT8, SLC9A2, DPPA2, PEAR1, COL5A2, SMR3B, ZNF835, PIEZO2, EDNRA, MARVELD2, LRRK1, TACR1, ANKRD18B, B3GNT7, SFRP4, CNDP1, ASPN, TFAP2B, PCDHA5, GUCY1A1, LYN, GPR87, TGFA, FGF8, SLFN13, PTH2, TLX1, TFPI2, KLHDC7A, ADGRV1, COL16A1, GRHL2, SHE, CDH6, PCDHA4, HES2, CTSK, GSX1, ISM1, PDE11A, TMC2, TRABD2A, CLCNKB, TNC, HOXB9, DBH, WDR64, GFAP, GPR88, TMPRSS15, FUT7, VGLL3, GNRH1, GRM7, IGDCC3, TRIM38, L1TD1, TESC, NKX2-1, SRGN, NPPB, IFI16, ADGRA2, OLFM3, CYP4A11, CYTL1, MDFI, KRT17, HSPA12B, HPSE, APOBEC3B, BST2, ADCYAP1, ARHGAP45, SLC18A1, C7, FAM20A, STING1, MB, COL13A1, COLEC12, SLC7A10, APCDD1L, MYF6, FNDC1, TCEAL5, CLDN6, TLR3, CHST9, NECAB1, ADH1B, GRM3, SAMD9, DKK2, POU3F1, GDF10, FOXA3, TYMP, LPAR6, ADAMTSL2, GGTA1, POU5F1B, PRDM12, FZD1, AOAH, MSMP, PRAME, PTAFR, TMEM92, MUC15, COL1A1, BARHL1, LOXL4, KCNH1, TPM2, COL25A1, GRIK3, CCDC102A, HBQ1, GNG11, GBP2, IRX3, AKNAD1, WDR72, HMGA2, COL3A1, TIMP4, LPAR1, PLSCR4, CDH9, SLCO2A1, HCN1, DHH, SLC43A3, OLFML2B, COL14A1, PAPLN, LOC400499, HOXA2, COL15A1, F10, PHOX2B, HOXD1, C2CD4A, POU4F1, HTR3A, BTNL9, SPARCL1, SVEP1, CALHM5, LRRTM1, DGKK, STARD8, HLX, ABI3BP, FRMPD4, PNLDC1, FREM1, SNAI2, OSR2, IL13RA2, ZAP70, CPS1, TTN, HEYL, ELN, ARHGAP36, MYOCD, SHISA9, CLEC18B, SRPX, CDX1, CHRM1, NHSL2, ENO3, FLT1, PKD2L1, SELE, SP6, ROR2, MSC, CHAT, FGF3, CFH, GPR45, BLACAT1, NXPH1, CLEC2B, PYCARD, RBFOX1, SIDT1, PAX7, TBC1D10C, TNFRSF1B, APELA, STK32B, SERPINH1, SIX2, GREB1, FZD10, TRPA1, SMIM24, TNFAIP8, POU5F2, KCNJ16, CRYZ, IGFBP3, PREX2, SLC22A31, FGF23, TBX5, ESRP1, MMP13, ETS1, RASSF9, CHRNA3, POU3F4, CREB3L1, THBS1, ANTXR2, CHRM5, TTC16, TAS2R20, PPDPFL, TES, EHD2, GCNT4, VWF, FGF16, TNN, SYNE4, EXOC3L2, ABCB1, BPIFC, WIF1, IGFBP6, SPAG4, ITGA5, PLAAT4, EVA1B, KCNMB2, DLX6, PDE7B, ARSJ, HLA-G, DRD1, IFITM1, TNFRSF11B, TBX1, PRSS16, AMIGO2, ABCD2, TMEM119, GRIK2, FES, THBS4, CD4, TRIL, ANGPT2, COL6A3, PLA1A, SRPX2, CTCFL, WNT10B, TENT5A, CCR7, ATP8B3, OR51E2, GPR176, NPW, GBX2, ITPR3, FGF17, ZSCAN10, RBMS1, RIN1, TLX2, GPD1, FLI1, RXRG, OLFML1, CFI, CRHBP, SCX, MAS1, HPSE2, C14orf39, GSC, VEGFD, PDGFRB, FIBIN, CXCL6, EDARADD, USP44, ZBED6, TGFBI, NPVF, A2M, NRG1, ERVH48-1, HS3ST3A1, S100A14, ETV1, MAGEH1, S100A4, PIK3R5, CLDN7, CTNNA3, NKX6-2, ZIC4, CLDN11, TLL2, HAND2, ARPP21, NRSN1, SH3TC1, TSPEAR, LSP1, OAS2, CCDC39, ESRRG, TULP1, TTLL6, C1QTNF7, C3, NMBR, DCHS2, HOXA7, GDF3, OTOR, ASB9, ZNF471, NEUROG3, COL2A1, PCED1B, PDGFRA, GSDMD, DNAJC15, PTGER2, CNTNAP5, ZIC1, APOL3, SPTB, CCDC68, OAS3, APOE, LAYN, LBX2, ERVMER34-1, UGT3A2, ITM2A, BAALC, FAM209B, KRT19, ALOX15, CCN2, CIMIP1, SERPINB9, CD74, GSN, DPPA4, TMEM176B, PHLDA2, PDYN, FOXD3, ITGAX, COL8A1, PRTN3, LIN28A, SLC9A4, EFCC1, MLIP, PRRX1, CDH19, SLC43A1, COL24A1, SFRP2, MAP3K19, GPR149, TBX21, ITPRIPL2, CCDC80, SGCZ, CPAMD8, SERPINB1, TLR4, PTGIR, DCLK3, GATA2, HS3ST3B1, NID1, OLFML2A, FIGNL2, OR1F1, DUSP13B, POMC, SAG, PADI2, STH, SLC7A7, HIC1, MX1, TRAPPC3L, NTNG2, ANO2, SV2B, ANO1, NUPR1, C6, NKX6-1, KRT7, HOXB8, SERPINA5, PRG4, ACVR1C, SECTM1, CCND1, SLC18A3, MSX2, ZC3HAV1L, IFIT1, RIPPLY2, SMIM32, SLC16A12, APOBEC3F, MYRF, RAX, DCN, ALKAL2, HOXC10, PAMR1, LCP1, TNR, BICC1, C1QL1, TNFSF10, KRT75, HOXD13, ELL3, ID3, PLOD1, IGFN1, LHX4, CTSV, NMRK2, TNNI1, C10orf90, TGM2, PTGFR, TMEM204, PVALB, PLIN2, DAB2, FOXC1, POU3F2, CD93, HSPB7, BARX1, IL11, AARD, BDKRB2, KLHL30, CASP8, HTRA3, VAX2, PRSS23, EPHX3, TCF24, CLEC18C, KCNS1, FGFR3, CYP1B1, NR6A1, SPINT1, GRIN1, P2RY14, PRRX2, ITGA4, SLC47A2, CCKAR, CACNG3, TRIML2, GAD2, S1PR5, PDGFRL, PDLIM4, EPYC, EPSTI1, NRK, ATP10A, FMOD, SP8, ALX1, OLFML3, BEX5, TWIST1, MEOX2, TMC3, CASP4, TMPRSS9, SLC30A2, SYNPO2L, TAC3, DBX2, CARD11, WFDC1, RIT2, KCNK15, ECM2, PYDC1, SH3BP1, RBP4, LRRN4CL, HTR5A, HES3, B3GLCT, PAX3, CD34, SYNPO2, THSD4, GRP, BPI, CIMAP1B, GYPC, ITGA10, VSX1, MPPED1, CALCR, TM4SF1, ICAM1, USH2A, SH2D4A, PLN, SOX3, ZYG11A, TMC6, DNMT3B, F13A1, MKX, GABRB1, ACP3, OSR1, CALCA, CH25H, ZNF860, PLCXD3, TRIM67, LGR4, TIPE3, ENTPD8, ADH4, IL18, VDR, OMD, OSMR, FKBP5, TSPAN2, SYNPO, ADAMTS12, PROM1, MXRA5, LGR5, CACNA2D3, ALDH1A1, RNF212

Column: 41592_2024_2412_MOESM16_ESM.xlsx-Figure_3d-gene_name
Genes (1141): GPD1, MYOCD, WNT5A, BST2, SFN, WDR64, FGF3, ONECUT1, SLC6A20, CORIN, ALOX5, EXOC3L2, FAP, TNC, ITGA1, EBF3, CACNA2D3, RBPMS, TTC16, LOXL2, RASSF9, OLIG1, DGKK, RIT2, DLC1, DUSP6, DRD1, GALR2, TLR3, ACVRL1, SMR3B, ROR2, RAMP1, HBB, DACH2, TWIST1, RAMACL, FLT4, ZYG11A, IGFBP3, COL6A3, FOXA3, GAS2, SYNPO2L, FOXD1, DCN, HLA-DMB, KLHL30, GPR88, KRT19, SLC9A4, MCOLN3, HAS2, PRDM6, C1QL1, CNTNAP5, GSTM1, S100A14, FOXC2, UGT3A2, SIX3, TFPI2, CEACAM1, TNFSF18, FOXA1, ABI3BP, ZNF572, BPI, ISM1, CABLES1, IRX2, ADAMTS17, COL13A1, CPS1, CP, CLIC6, DPPA4, TMEM92, SLC1A7, TNFRSF8, GRB7, CTXND1, SMIM1, CYS1, ANGPT2, HOXB8, CTCFL, HOXA2, CCDC152, PAX9, PTGFR, ITGAX, PAX8, TMEM255A, MX1, CPA4, CHST4, TGFBR3, TICAM1, HOXD4, NPR1, CHRM5, SLCO1C1, PAPPA2, CCDC178, CDH9, SIX6, APOBEC3F, SLFN12, IKZF1, CLEC19A, DMP1, CMTM7, SLC6A7, CORT, OMD, ADGRV1, CTSV, GSN, IRX5, SPTBN5, GRIK3, EVPL, LRAT, TLX1, ADH4, C3, EN1, SHOX2, NRK, CYP1B1, CAV1, SLC6A5, PTPN6, ONECUT3, ID3, SLC18A3, SIX2, COLEC12, BARX1, TRPA1, TGM2, HCN1, PAX7, VSX1, HOXA1, THBS4, COL14A1, SAMD9, SH3BP1, ERICH5, S100A11, PHOX2A, BMP5, MARVELD1, OR51E2, FUT7, FLI1, AGMO, ADAMTSL2, MYRF, GYPC, PYDC1, IGDCC3, TNFAIP2, PLSCR4, CASP4, SAG, ENO3, SOX18, BNC2, CYP4A11, NPY2R, SLC43A3, FIGNL2, ZNF804B, KCNMB2, ADRA1B, SPAG4, SLC47A2, F2RL2, CD300A, GLRA3, ITGA8, TYMP, ALDH1A1, ABCA9, GGT5, FLT1, BAALC, APELA, ACVR1C, OAS3, PTGIR, CD93, ENPP6, KAZALD1, SYT16, NFE2, PTGER2, MMP1, CDH19, PDLIM4, CA9, EPYC, SVEP1, ATOH8, MOB3C, CLEC18B, HPSE2, SPX, PLBD1, ANGPTL1, RNF135, B3GLCT, PHLDA2, OLIG3, SELE, PEG3, MSH4, PROM1, POU3F1, PGF, CDH6, TBX15, EPSTI1, CCL2, MMD2, CLIC5, BCAT1, CIMIP1, KIAA0040, TMC3, GPR149, CFH, RYR2, CDX1, F13A1, CHST9, ANXA3, TDRD9, AGT, HOXC13, PADI2, SIAH3, ZMYND15, SULT1E1, OSR2, GATA6, SLC5A7, LGALS1, KCNJ15, HEYL, LGI3, ERVMER34-1, VWF, SLC7A7, LAMC3, RIN3, RIN1, FRZB, ANO2, DKK1, CCN2, HOXD1, PRDM1, ACTA2, OLFML2A, ITGB5, ISLR, SLFN13, CASP8, RASL12, TMC6, HOXD8, PLN, HOXB7, LRRN4CL, A4GALT, SLC15A3, NT5E, USH2A, AGTR1, COL5A2, PRRG4, KRT18, STH, ADAMTS14, ANOS1, L1TD1, ZNF860, KCNK15, HPSE, DAB2, CCDC80, MPZL2, DBX1, OLFML1, PRPH, ELF3, TMBIM1, HRH1, GCNT4, NRAP, PKD2L1, CLEC18C, SMOC1, NECAB1, ANTXR2, CLDN16, GJA4, ITGA5, PABPC4L, TCF15, ALDH1A3, HOXA7, CPAMD8, PTGR1, GNRH2, CA3, CCR7, RBMS1, WDR72, EVC2, GJB2, GUCY1A1, INSM2, EMCN, DOK7, CHAT, GPR160, S1PR5, SPARCL1, UBA7, CLDN11, MKX, ETV1, RIPOR3, FOXB1, SLC30A3, ETV3L, WFDC1, MSRB3, TRIL, GLP1R, STEAP1, PRSS16, SLC26A8, MARVELD3, TCF24, S100A13, COL2A1, GRM3, ACP3, GBP4, PYCARD, EGR2, DAAM2, ZIC4, EVA1C, AMIGO2, SLCO2A1, TRIM29, CYP26B1, CXCL11, TBC1D10C, OAS1, IL18, MMP25, PWWP3B, ECM2, PTPRB, ADAM33, ANKRD1, BARHL1, SMIM32, RAB37, EYA1, EDARADD, PRRX2, COL12A1, LYN, CCDC68, LSR, CYP4X1, GOLGA8H, PTH2, IGSF10, NXPH1, EHD2, BPIFC, C10orf90, HOXD3, DLX6, CXCL6, PEAR1, DSP, TNFSF12, TINAGL1, EFNA4, POU4F1, GNG11, QRFPR, CHI3L1, SLC22A31, KRT7, P2RY14, LGR5, SLC7A10, CDC42EP5, SALL4, ANGPTL6, HLX, GFRA1, RFLNB, OSMR, PNOC, DKK2, TAS2R20, PPDPFL, INHBE, PRSS33, LHX6, ADGRL4, MAP3K19, SECTM1, MMP14, GRIN1, HFE, LBX2, IRX1, VSX2, NAT1, RNF212, PVALB, TBX1, OGN, HOATZ, TLR4, HIC1, VEGFD, RGS4, ABCB1, FAM209B, SLC9A2, ISL1, SELL, GPR174, CLDN6, GRIN2B, DBX2, POU2F3, CAPN6, GRP, TGFB1, MRGPRF, SERTM2, SAMD11, GRHL2, SGCZ, MPPED1, HHEX, SLC35F4, CRYZ, PAMR1, COL1A2, WIF1, HOXD9, OTOG, MYBPC2, RET, FBLN2, GBP2, C4B, CMKLR1, BEX5, C6, OSR1, PRSS23, IFIT1, PRAME, PLCXD3, ESPNL, SLC43A1, SPON1, ESRRG, SOX21, EDNRA, COL24A1, AOAH, CCDC141, DDIT4L, DNMT3B, PCDHGA12, HS3ST4, RHOD, PHOX2B, NID1, TTLL6, EGFR, ZC3HAV1L, PAX3, SELENBP1, ZNF471, PPP1R3B, NMBR, HES2, RASEF, GABRA1, BMP4, VIP, ZNF667, PTX3, PRDM14, PHLDB2, TFPI, GPR4, SHISA9, MXRA8, MSX2, FST, IL4R, ENTPD8, SFRP4, POU5F2, SYNPO, PRKCB, HLA-G, RBP4, AQP5, SKAP1, HES3, OR1F1, IL7R, ALKAL2, NUPR1, ALPK2, FES, OLFM3, CCDC85A, SSH3, ALOX15, LOXL4, LCP1, LPAR6, CTSK, STK32A, A2M, RBPMS2, ERVH48-1, TIPE3, ZBED6, USP44, EPHB4, MDFI, PTGER4, RGS10, MMP13, CXCL3, POMC, CH25H, DPPA2, SLCO1B1, ALX4, HOXB9, PDGFRA, MARVELD2, CPED1, LMO3, MFAP4, SLC18A2, FGF23, CD248, PADI1, GNRH1, XAF1, CD4, KCNS1, ANO9, ELN, IRX4, HOXA3, STING1, EPHA1, MUC15, NKX6-2, ABCD2, FCRLA, FAM20A, PCDHA5, APOE, ANGPT1, RAC2, PRTN3, HOXC10, IRF6, MSMP, CYP26A1, RARRES2, PCDH15, MSC, CSPG4, GSX1, IL11, GAD2, PDE7B, BBOX1, KCNH1, CCND1, HOXA11, RUNX2, VAX2, PPFIBP2, MLIP, ZIC1, SLC30A2, ADCYAP1, CBLN2, ENTREP1, ERICH3, OAS2, MYOF, PAX5, DCT, TNFAIP8, EPHA10, PRELP, ANGPTL4, SERPING1, RCSD1, CPA6, MECOM, KCNAB1, DCLK3, BLACAT1, CROCC2, TMC2, LHFPL5, PCED1B, KANK4, CRHBP, TMEM200B, FMOD, FZD1, COL8A2, COL25A1, HSPA12B, KRT75, ADAMTS12, ERG, TRAPPC3L, PNLDC1, NMRK2, ACTN3, FGL2, AKNAD1, CLCNKB, HBD, SPINT1, ITGA10, UPK1A, HOXC4, INHBA, NID2, PCOLCE, PTAFR, GRM7, ARHGAP31, STAT6, SHE, CYBA, IGFBP7, UTS2B, FRMPD4, SH3TC1, SIDT1, TFAP2B, BICC1, TNR, DCHS2, AARD, ITGA11, TIMP4, NMI, CAPN12, APOBEC3G, MMP9, SUCNR1, LUM, SMAD6, SMPDL3B, NKX6-1, GJA5, HAND2, LTBR, TLR2, HOXB6, MB, SP8, DBH, NEUROD1, PLCG2, HS3ST3A1, HS3ST3B1, GPR176, TRIM38, SERPINA5, CYSLTR1, FREM1, BIRC7, B3GNT7, C1QTNF7, CLEC1A, GDF3, ITPRIPL2, HAPLN1, RGL3, CACNG3, HBQ1, ZNF835, HOXB13, MYF6, TFAP2A, APOL3, TMEM72, OLFML3, LSP1, TMEM176B, CLEC2B, PLAAT4, COL23A1, FOXC1, COL16A1, CHRM1, TLL2, HMGA2, POU5F1B, FOXD3, ARPP21, FGF8, DNAJC15, MXRA5, PRRX1, CNDP1, LHX5, S100A4, SRGN, C3orf52, VSNL1, SIX1, SYNE4, HMCN1, PLOD1, TMEM204, GPR22, APLNR, EPHX3, CTSO, VWDE, CCKAR, ICAM1, PROCR, SHISA3, NEUROD4, GPR45, OTP, MTUS2, CD74, TAC3, FN1, PLA1A, COL8A1, PRG4, MLN, ALX3, CALCRL, SFRP2, RUNX1, ADM, THEMIS, LEFTY2, THBS2, IFI16, MMP2, FCGR2A, PLAUR, MEOX1, GBP3, SPRY2, CHRNA1, NRGN, CCDC102A, OR51E1, CILP, SLC18A1, ALDH1A2, IL13RA2, EDN3, EBF2, GABRB1, CALHM5, BTNL9, HTR3A, F10, FMO1, GFAP, EMP1, ELL3, TMPRSS9, GCGR, SOWAHA, TNN, BGN, ITPRIPL1, KCNMB1, RHOJ, PRSS8, MSANTD1, TIE1, SMIM24, POU3F2, ARHGAP36, TPM2, TBX5, C2CD4A, SRPX2, GSC, PIK3R5, DMKN, ASPN, GASK1A, TULP1, HTRA3, H1-4, PUS7L, POSTN, THBS1, DUOX2, EN2, CDHR4, GBX2, HTR2B, SH3RF2, MEOX2, ADAMTSL3, LPAR1, IGF2, NRG1, PLXNA4, CAVIN3, MME, PCDH18, DLX3, FGF17, ESRP1, ITM2A, KCNE4, GHRH, BDKRB2, KCNK5, SRPX, HOXB3, OLFML2B, CYP2J2, PDGFRL, ENPP2, EFCC1, SERPINB9, TRIM58, TNFRSF1B, TSPAN2, TEK, TNFRSF11B, TSPEAR, GGTA1, NPPB, SYT10, PRTG, CARD11, ARSJ, LTBP2, GABRR1, FXYD5, SOX3, ARHGAP45, LHX8, WNT10B, KCNK12, TWIST2, HOXD13, FKBP5, RIPPLY2, UGT2B7, GRM5, PCDHA11, HOPX, GALNT4, RXRG, CD109, NEUROG3, LIN28A, PRR16, TYW3, ANKRD18B, HTR5A, NR6A1, SIM1, CIMAP1B, FBN2, ZCCHC24, NPVF, BEST3, RAB25, VGLL3, LHX4, CACNG2, NFIX, STARD8, SHOX, ITPR3, ENG, EVA1B, TNMD, TGFBR2, PLIN2, CTNNA3, PRDM12, SV2B, ACTA1, ATP8B3, EMILIN1, LRRK1, IL1A, COL3A1, CYP24A1, SCNN1A, SPTB, VDR, NRSN1, THSD4, GPR26, ECHDC3, ZXDA, IGFN1, ADCY4, SPRY4, RAB44, MAGEH1, TG, CTLA4, KCNJ16, ALX1, ICOSLG, FRMD6, ZSCAN10, SCARA5, FGF16, PIK3C2G, GPR87, PDGFRB, CYTL1, PDE11A, PDYN, MFAP2, TEC, ARHGAP24, TBX3, ADGRA2, NKX2-1, MCTP2, TRIM67, KCNA2, TTN, MAP7D2, MICAL2, GDA, KERA, TNNI1, TRABD2A, IGFBP6, CREB3L1, COL5A1, INAVA, PRDM13, PIEZO2, DPEP1, CAVIN1, CALCR, SLC25A45, DHH, IL13RA1, SLC16A12, CRIPTO, PLSCR1, TMEM176A, RGS1, SERPINB1, KNCN, ATP8B1, ANKRD55, GRIK2, ITGA4, SERPINE1, FLVCR2, KRT17, HSPB7, SH2D4A, SYK, GSDMD, TMEM26, LRRTM1, KDR, CRABP1, CHRNA3, TMEM119, LDB3, TNFSF10, PLEKHF1, IRX3, STEAP3, TES, PRLHR, ART5, ETS1, ATP4B, PLEKHA4, ADH1B, TGFA, CNMD, TENT5A, CFI, TRIML2, MAB21L4, RASSF3, FGF19, SST, STK32B, ADRA1A, CYP26C1, KCNS2, FGFR3, OTOR, LGR4, SNAI2, SCUBE2, C7, TBX21, ADGRF5, TMEM100, FOXH1, CDH15, MAS1, TM4SF1, APOL4, PREX2, CALCA, TESC, TACR1, CXCL8, PYY, SCX, GREB1, TMPRSS15, FGF10, VAMP8, KLHDC7A, ELK3, ZAP70, TNFAIP6, BARX2, PCDHA4, HOXC6, NPW, RAX, KRT8, SP100, TLX2, OPRK1, NKX3-2, SPRY1, CLDN7, C3orf80, C14orf39, TCEAL5, COL15A1, COL9A3, SYNPO2, VENTX, TBX2, MGST2, PLA2G7, MTTP, APOBEC3B, SERPINH1, C2CD4B, KANK2, PDIA5, PLD5, ANO1, ACSBG1, GATA3, LGR6, MGP, AMBN, APCDD1L, FZD10, ABCC3, ATP10A, FNDC1, LAYN, GABBR2, POU5F1, POU3F4, CD34, SRL, TGFBI, PTGS1, ASB9, ANKRD33, ADH1C, GATA2, NTNG2, GDF10, ZMAT4, COL6A2, NHSL2, PTGS2, HRC, CCN4, SP6, GAB3, PAPLN, PODN, FIBIN, ELOVL3, EVA1A, DNAJA4, COL1A1, SH3BGR, IFITM1, RBFOX1

Column: 41592_2024_2412_MOESM16_ESM.xlsx-Figure_3e-gene_id
Genes (201): ADAMTS16, FZD4, ZNF462, DDIT3, DPP10, MDK, CLDN1, CEBPD, FJX1, CDS1, PCCA, GAS1, LRRC7, FHL2, POU3F3, NEUROD1, ADCY8, PLIN2, GRIN2C, DNALI1, BCL11A, NEFL, FOXP1, PCOLCE2, SNX16, SULF1, PLXND1, OPCML, PRKG1, NR4A2, SYNM, OPRL1, EPHA5, DPP7, FUT8, FOXO3, ZNF185, STXBP4, PBX3, PCDH18, XYLT1, SLC35F2, HMGB2, C15orf61, CADM1, PTER, DYRK2, RBP1, SYTL5, CDCA7L, PCDH7, LRRTM4, PMP22, GALT, KIRREL3, COL5A2, FAM184A, FKBP9, RBKS, PCDH9, WSCD1, TENM4, GSTO2, RIMS4, ZIC3, WNT3, FLRT3, SFRP2, PRKCA, PALMD, SEMA5B, CSAD, LRRC59, PLXDC1, TOX, NPY, PTPRG, DECR1, MACROH2A2, NLGN1, PTGR3, GRIA3, DOK5, RXFP1, AMOTL2, MAP3K5, ROBO1, TNFRSF21, LMO1, LIX1, S100A13, PCDH8, NOX4, SUPT3H, XK, CYP26A1, ACVR1, NTN4, PHYH, MATK, CBLN2, TG, SPHK1, NR2F1, TLK1, DPF3, NES, TBC1D1, NCAM2, CDH11, ROBO2, DUSP6, ZNF35, IL11RA, PPFIBP2, SPINT2, TENM1, ZNF365, AKR1B1, MBOAT1, SNAI2, SORCS3, DENND2C, SNTG1, TSEN15, SMO, MIPEP, UST, NEUROG1, NFIB, KCNK12, GABRG1, ADCY2, CDH13, PPP1R14C, C2orf15, CNKSR3, TAFA1, YES1, POU3F2, GLI3, EDIL3, NTRK2, PENK, LDB2, NTNG2, ABCA1, FZD9, ZNF114, SUB1, CPNE8, ADAMTS14, MCTP1, NRP1, PLEKHH2, PLCH1, NR3C2, SORCS1, PPARGC1A, GREB1, NELL1, EPHA7, DUSP4, PTX3, PROM1, MAN2A2, DIAPH3, MEGF11, SNX10, FGFR2, CDK2AP1, ZBTB18, S100A16, DERA, CDH6, STK32B, PRSS23, ETV1, CTNNA2, FGFR3, SOX11, TGFB3, CTNNA1, STON2, ECHDC2, SNIP1, MAN1C1, PLSCR3, GBE1, CDH9, EPHA3, FABP7, PLXNA4, NEDD9, BMP2, POU3F4, GSTO1, NR2F2, IL7, LHX2, CNTNAP5
